Paper: PMC5768383
Source: Rummagene, which extracts columns of genes from supplementary tables. Genes are given as human symbols even where the study used another organism, and not in the table's order.

Column: oncotarget-08-114031.nxml--Brown
Caption: and neck samples. The genes in the 8 consensus modules are shown in Table **1**  Gene lists of eight consensus modulesHYDIN2CCDC26C18orf20OLFM3C9orf68OR2C3RNASET2C10orf44LOC729870RNF103SAMD5BHLHB9DDX19AMLECMLF1ZNF135ARMCX4PDIA4KCNK2RGSL1GABARAPL3C1orf216RAB7AOR2J3
Genes (24): ABCA8, ACOX2, BRCA1, CACYBP, CCL14, CDK1, CKM, CLEC3B, DHFR, FAIM2, HSD11B2, LRRN4CL, MAPT, NAV3, NEK2, PDE2A, PHYHIP, PLK4, PMAIP1, SMAD2, STMN1, TGFBR3, TTK, ZWINT

Column: oncotarget-08-114031.nxml--Yellow
Genes (20): ALOX15B, CA12, CHML, DAPK3, DGCR2, FAM20B, FOXE1, GCKR, HOXC12, HOXD3, HSPB2, KRT79, MTCL3, NFYC, PRIM2, SLC13A2, SLC39A6, SMAD2, ST3GAL2, TRIM40

Column: oncotarget-08-114031.nxml--Blue
Genes (22): BCAS2, CAMSAP3, CASK, CBX3, CDC42SE2, CNOT6L, CXCL8, EME2, GAS1, GNG10, KIF2A, MED13, NDST2, NEDD1, NFIL3, OSGIN2, RECQL, RPAP3, SLC43A1, SNX4, TMEFF1, TNFAIP3

Column: oncotarget-08-114031.nxml--Turquoise
Genes (22): ATP6V1C2, C1QB, CIMAP2, CTNND1, CYSRT1, EMP1, FARP1, FMN1, GBP6, HOPX, IFI30, ITPR2, KRT78, LRRC43, LYN, MTMR3, PALM2AKAP2, RABEPK, SOX4, TCP11L2, TMEM267, TRIP10

Column: oncotarget-08-114031.nxml--Green
Genes (24): APOL1, CDKN2A, CFB, CTSC, CTSL, HLF, HOMER3, IFI27, ISG15, KLF7, LAMA3, LDOC1, LOX, LTBP1, MMP1, MMP10, NCF2, PAK2, PLA2G7, PLAU, PLOD2, PLSCR1, SLC16A1, STAT1

Column: oncotarget-08-114031.nxml--Red
Genes (21): ACAA2, CLDN6, CYP11B2, F11, FAM120A, FSHB, IFNW1, INS, KDM5B, KIR2DL1, KLF11, PATZ1, PBX2, POU2F2, PSG4, RAB3A, SELPLG, SLC14A1, TAOK2, TMEM72, TP53BP1

Column: oncotarget-08-114031.nxml--Black
Genes (21): ATP4A, CBX5, CDC45, CXCL13, DHFR, DTL, HOXC6, HSP90AA1, IFT38, IPO9, MLF1, NEDD4L, NFE2L3, OLFM1, RFC5, RIBC2, RNASEH2A, STIM1, SYCP2, SYNGR3, TYMS

Column: oncotarget-08-114031.nxml--Pink
Genes (19): ARMCX4, C1orf216, DDX19A, GPRASP3, HYDIN, KCNK2, MLEC, MLF1, OLFM3, OR2C3, OR2J3, PDIA4, RAB7A, RGSL1, RNASET2, RNF103, SAMD5, SPATA6L, ZNF135

Column: oncotarget-08-114031-s002.xls-Supplementary_Table_1-Unnamed_1
Caption: samples. The genes in the 8 consensus modules are shown in Table 1 and **Supplementary Table 1**
Genes (73): ABCA8, ABI3BP, ACBD4, ACKR1, ACOX2, ANGPTL1, AQP1, ATPSCKMT, BRCA1, CACYBP, CATSPERD, CCNA2, CD34, CDCA3, CDK1, CDKN3, CENPF, CKM, CLEC3B, CLMN, CPNE4, DCLRE1B, DNAH1, DNALI1, ECSCR, ERICH3, FAIM2, FANCI, GPM6A, HELLS, HSD11B2, ITGA10, ITGA7, KANK3, KIF18B, LRR1, LRRC46, LRRN4CL, MAPT, MASP1, MCM10, MCM4, METTL21A, MORN5, MPHOSPH9, NAV3, NEK2, NRG4, NRROS, PDE2A, PHYHIP, PLA2G5, PLK4, PMAIP1, PODN, POGLUT1, RACGAP1, RERG, RGN, RPA3, RPS6KA6, SCARA5, SH3BP2, STMN1, TACR1, TBC1D31, TGFBR3, TMEM132C, TSPAN32, TTK, UBE2T, UHRF1, ZWINT

Column: oncotarget-08-114031-s002.xls-Supplementary_Table_1-Unnamed_2
Caption: samples. The genes in the 8 consensus modules are shown in Table 1 and **Supplementary Table 1**
Genes (63): ACTL9, ALOX15B, ANK1, ANKRD2, ARC, ASMT, ATP13A3, BCAN, C1orf174, CA12, CELF5, CHML, CNGB1, CXorf51A, CYTH3, DAPK3, DGCR2, FAM20B, FAM47A, FEZF2, FOXA2, FOXE1, GCKR, HCAR1, HELZ, HMCN2, HOXA11, HOXC12, HOXD3, HSPB2, ICA1, KIF9, KLHL24, KRT79, LGI4, LRRC74A, LRTOMT, MTCL3, NCR1, NFYC, NSL1, OR10H2, PCBP4, PDE12, PIK3R4, PPP1R14B, RBPJL, REPIN1, SLC13A2, SLC25A34, SLC29A3, SLC39A6, SMAD2, ST3GAL2, ST8SIA3, TBC1D16, TRIM40, TSSK2, UTP25, VWA7, ZGLP1, ZNF407, ZNF71

Column: oncotarget-08-114031-s002.xls-Supplementary_Table_1-Unnamed_3
Caption: samples. The genes in the 8 consensus modules are shown in Table 1 and **Supplementary Table 1**
Genes (88): ADAP1, ADI1, ARMC1, ASAP3, ATP9B, BCAS2, C12orf75, CAMSAP3, CASK, CD274, CDC42EP3, CDC42SE2, CENPL, CES3, CNOT6L, COA6, CRNKL1, CSGALNACT2, CSNK1E, CSRNP2, CXCL8, EIF5, EIF5A2, ELMOD2, EME2, ENAH, FAM24B, FCHSD1, GAS1, GNG10, HDGFL3, HEY1, HIP1, HOXB7, KIF18A, KIF2A, KLHL5, LHFPL2, MAGOHB, MED13, MOCOS, MTREX, NDST2, NEDD1, NEIL1, NFIL3, NLK, NONO, NUFIP2, OSGIN2, PCGF6, PGM2L1, PHTF1, PRTFDC1, PSMD14, RC3H2, RECQL, RHPN2, RNPEPL1, ROR2, RORC, RPAP3, RPRD1A, SEMA3F, SHCBP1, SLC30A6, SLC43A1, SNX10, SNX4, SOD2, SPP1, SPRY3, TCAF1, TIGAR, TLE2, TMEFF1, TMEM38B, TNFAIP3, TWSG1, TXNDC9, UBTD2, UNC119B, URI1, YEATS4, ZC3H12C, ZNF267, ZNF281, ZNF697

Column: oncotarget-08-114031-s002.xls-Supplementary_Table_1-Unnamed_4
Caption: samples. The genes in the 8 consensus modules are shown in Table 1 and **Supplementary Table 1**
Genes (118): AIF1L, ALMS1, ALOX12, ALS2CL, ANKRD22, ANO10, ATG9B, ATP6V1C2, BBOX1, BCAT1, BTRC, C1QB, C1orf116, CARD14, CIMAP2, CNFN, CPAP, CPEB2, CRISP2, CTNND1, CYP4F22, CYSRT1, DENND2C, DLG1, DLX3, DNAJC5, DNASE1L3, DOCK9, DVL2, EFNA5, EFNB3, EMP1, ENDOU, EPS8L2, FAM219B, FAM241B, FARP1, FGF18, FMN1, FUT3, FUT6, GBP6, GRB10, GSE1, GUCY2C, GYS2, HEATR6, HENMT1, HNRNPH1, HOPX, IFI30, IL1RN, ISG20, ITPR2, KALRN, KCNAB1, KCNK7, KLK11, KLK13, KRT78, LGALS8, LPIN1, LRFN2, LRRC43, LYN, MAB21L4, MAL, MAOB, MAPK3, MDC1, MFSD12, MTMR3, MTR, MUCL3, NECTIN1, OVOL1, P2RX2, PLCD1, PLS1, PPP1R3C, PRSS2, PRSS27, PSMC3IP, PTPDC1, PVR, RABEPK, RABL3, RAPGEF3, RDH12, RHOBTB3, RNF167, RNF213, RTCA, SBSN, SFTA2, SH3GLB2, SHMT1, SIX4, SORBS1, SOX4, SPAG11B, SPINK5, SPNS2, STIM2, SYNPO2L, TBC1D24, TCP11L2, TGM5, TMEM267, TMEM63C, TMPRSS3, TRIP10, TRPS1, TYRO3, USP2, ZBED8, ZNF254, ZNF273

Column: oncotarget-08-114031-s002.xls-Supplementary_Table_1-Unnamed_5
Caption: samples. The genes in the 8 consensus modules are shown in Table 1 and **Supplementary Table 1**
Genes (52): APOL1, C3orf52, CDKN2A, CFAP251, CFB, CGNL1, CTSC, CTSL, CYREN, DDX60, DDX60L, DEPTOR, FAM3D, GALNT2, GNA12, HERC5, HLF, HOMER3, IFI27, IFI44, IFIH1, INHBA, ISG15, KLF7, LAMA3, LDOC1, LIMA1, LOX, LRRC8C, LRRC8D, LTBP1, MMP1, MMP10, NCF2, PAK2, PDGFD, PHLDB2, PLA2G7, PLAU, PLSCR1, PMEPA1, QTMAN, RAB31, RSAD2, SH3BP4, SHROOM3, SLC16A1, STAT1, TAF10, TAP2, USP18, XAF1

Column: oncotarget-08-114031-s002.xls-Supplementary_Table_1-Unnamed_6
Caption: samples. The genes in the 8 consensus modules are shown in Table 1 and **Supplementary Table 1**
Genes (43): ACAA2, AIPL1, ANKS6, BCL6B, CACHD1, CLDN6, CYP11B2, F11, FAM120A, FSHB, GLYR1, HGD, HHLA1, HS6ST3, IFNW1, INS, IRX1, KCNC2, KDM5B, KLF11, LMBR1, NLGN3, PATZ1, PBX2, PLPPR2, POMGNT1, POU2F2, PRR32, PSG4, RAB3A, SCD5, SELPLG, SLC14A1, SPACA9, SPTAN1, TAOK2, TBX5, TIMM13, TMEM72, TP53BP1, TWF1, ZDHHC1, ZNF219

Column: oncotarget-08-114031-s002.xls-Supplementary_Table_1-Unnamed_7
Caption: samples. The genes in the 8 consensus modules are shown in Table 1 and **Supplementary Table 1**
Genes (33): ATP4A, C18orf54, CBX5, CDC45, CXCL13, DHFR, DTL, EXOC6, FBXO5, FOXRED2, HIF3A, HOXC6, IFT38, IPO9, MIS18A, MLF1, NFE2L3, OLFM1, PAIP2B, PDE7B, PRPS2, PXYLP1, RBM12B, RFC5, RIBC2, RIC8B, RNASEH2A, STIM1, SYCP2, SYNGR3, TBL1XR1, TYMS, ZFR2

Column: oncotarget-08-114031-s002.xls-Supplementary_Table_1-Unnamed_8
Caption: samples. The genes in the 8 consensus modules are shown in Table 1 and **Supplementary Table 1**
Genes (32): ABCB5, ARMCX4, C1orf216, DDX19A, DPF3, DTNBP1, FSIP2, GLP2R, GPRASP3, HIPK2, HYDIN, JPH4, KCNK2, MLEC, OLFM3, ONECUT2, OR2C3, OR2J3, PDIA4, PLCXD3, PRTG, RAB7A, RGSL1, RIMKLA, RNASET2, RNF103, SAMD5, SPATA6L, TMEM106A, TMEM35A, ZNF135, ZNF214
